Paper: PMC12832762
Source: Rummagene, which extracts columns of genes from supplementary tables. Genes are given as human symbols even where the study used another organism, and not in the table's order.

Column: Table2.xlsx-Positively_correlated_DEGs-Unnamed_4
Genes (192): AADAC, ADAMDEC1, ADAMTS5, ADCY2, ADGRE1, ALPG, ARSI, ATP1B4, ATRNL1, AVP, AVPR1A, B3GALT1, B3GNT6, BARX1, BARX2, BCAN, BDKRB2, BRINP3, C1QA, C1QB, C1QC, C1QL1, CACNG4, CAPN13, CCL1, CD163, CD207, CDH7, CFTR, CHRNA4, CLDN22, CNTN1, CX3CR1, DAAM2, DCSTAMP, DIRAS3, DMRT3, DPPA2, DPPA4, DPYSL3, DUSP26, EFNA2, EN2, ENTPD2, EPB41L3, EPYC, FAM110B, FAM47E, FCGR3A, FGF10, FOXC1, FOXC2, FOXF1, FOXF2, FOXI2, FOXQ1, GARIN4, GLP1R, H2AC18, HES4, HOXA10, HOXA13, HOXA2, HOXA3, HOXA4, HOXA5, HOXA6, HOXA7, HOXA9, HOXB1, HOXB2, HOXB3, HOXB4, HOXB5, HOXB6, HOXB7, HOXB8, HOXB9, HOXC10, HS3ST6, HS6ST3, HTR1D, HTR7, IL12A, IL1R2, KCNH6, KCNJ6, KCNQ2, KCNV1, KLHL4, KRT7, LHX2, LILRA3, LMX1B, LRP1B, LRRC49, LYPD6, MAFA, MAFB, MARCO, MEIS1, MLXIPL, MNX1, MROH2B, MSR1, MT1H, MYBPC1, MYBPHL, NCR2, NEK10, NKX2-3, NKX2-5, NOS1, NPFFR1, NPTX1, NR0B1, NUDT11, OCLN, OLAH, OLFM3, ONECUT3, OR10A4, OR10X1, OR2D2, OR5AU1, OR5P2, OR5P3, OVCH2, OXGR1, PABPC4L, PBX3, PCP4, PDGFD, PI15, PI3, PID1, PIWIL1, PLK5, POSTN, PPARGC1A, PPP1R17, PRDM14, PRDM16, PSORS1C2, PTCHD3, PTGFR, PTGIS, RBPJL, REN, RHOXF2B, RIMS1, RNASE12, ROS1, RP1, RXFP3, SAGE1, SCARA3, SCHIP1, SEMA5A, SERTM1, SGCZ, SLC17A8, SLC22A10, SLC30A8, SLC34A1, SLCO1B3, SMPDL3A, SNCAIP, SP9, SPMIP7, SPOCK1, ST8SIA3, ST8SIA6, STEAP1, STEAP2, STK33, STOML3, SYT4, TGM7, THBS1, TRPC4, TSLP, TTC29, UGGT2, USP44, UTF1, VMO1, VSTM4, VWA2, WDR86, WNT7B, XDH

Column: Table2.xlsx-Negatively_correlated_DEGs-Unnamed_4
Genes (534): AADACL3, ABCA8, ABCC8, ACE2, ACKR1, ACTG2, ACTL8, ACTN2, ADAM23, ADAMTS15, ADAMTS18, ADAMTS19, ADAMTS20, ADAMTS3, ADAMTS4, ADAMTS9, ADCY8, ADCYAP1, ADGRD2, ADGRG6, ADRA2C, AFF2, ANO1, ANOS1, ANXA8, ANXA8L1, APBA1, APOD, AQP5, ARHGEF28, ARPP21, ASCL4, ASIC1, ASPG, ASS1, ASTN1, ASXL3, ATP12A, ATP13A4, ATP1A4, ATP9A, AZGP1, B4GALNT4, BBOX1, BCHE, BCL2L10, BCL2L14, BHLHE22, BIRC7, BLID, BMP3, BMPER, BNC2, BPIFB1, BPIFB4, BRINP2, BTNL3, C12orf56, C19orf33, C1orf87, C2CD4C, C3orf70, CACNA1B, CACNA1C, CACNA2D1, CACNA2D2, CADM3, CALB2, CAMP, CASR, CAV1, CCDC60, CCL24, CD177, CD1B, CDH18, CDH6, CDK15, CDO1, CFAP47, CFHR3, CFI, CGA, CHAT, CHST8, CHSY3, CLCA1, CLEC2A, CLEC2L, CLEC4D, CLEC9A, CLSTN2, CNBD1, CNIH3, CNTFR, CNTN4, CNTN5, CNTNAP5, COL11A1, COL14A1, COL15A1, COL20A1, COL21A1, COL23A1, COL25A1, COL2A1, COL4A2, COLGALT2, CPB1, CPNE4, CRHR2, CRIPTO, CSRP2, CST7, CTAG1B, CTAG2, CTNNA2, CTNND2, CTSE, CYP11A1, CYP46A1, CYP8B1, CYTL1, DBX2, DCAF4L2, DDIT4L, DGKB, DGKI, DIPK1C, DKK1, DLL3, DLX3, DMRT2, DNAJC5B, DOC2B, DPYSL5, DUSP21, DYNAP, EBF3, EBF4, EDIL3, EDN3, EFNB3, ELANE, ELAVL4, EMX2, ENTREP2, EPHA3, EPHA5, EPHA7, ERAS, ESRP1, EVA1A, FAM163A, FAM216B, FAM43B, FBLN1, FBLN5, FBN3, FCRL4, FGF12, FGF13, FGF7, FGFR1, FHIP1A, FIBIN, FIGN, FLT4, FOXA2, FOXL1, FOXL2NB, FST, FSTL5, FUT1, FXYD1, GABRA1, GABRA2, GABRA3, GABRB2, GABRE, GABRG1, GABRG2, GABRQ, GABRR1, GAD1, GALNT13, GAREM1, GASK1A, GBA3, GCKR, GDA, GDF10, GDF2, GDNF, GFRA3, GJA5, GJB2, GLIS3, GLRB, GPR153, GPR158, GPR37, GPRC6A, GRHL3, GRID1, GRIK3, GRK1, GSG1L, GSTM3, GSX1, HBE1, HBG1, HCN1, HGF, HIF3A, HNF4G, HOXC11, HPGD, HPGDS, HPSE2, HRC, HTR2C, HYAL4, IBSP, IFI27, IGDCC4, IGFL2, IGSF1, IGSF11, IKZF2, IL12B, IL17RE, IL22RA1, IL3, IL33R, IL5RA, IL9R, INA, IRX1, IRX2, IRX6, ISX, ITGAD, ITGB4, ITGB6, ITM2A, JPH1, KCNA7, KCND2, KCNE5, KCNF1, KCNJ15, KCNJ8, KCNK1, KCNK9, KCNS3, KCNT2, KIAA1217, KIAA1549L, KIF26A, KLK13, KLRG2, KRT1, KRT16, KRT19, KRT4, KRT5, KRT77, LAMA2, LAMB4, LAMC3, LAMP5, LBP, LCN2, LEP, LGR5, LGR6, LGSN, LHCGR, LHX9, LIPG, LMO1, LONRF2, LOXHD1, LOXL4, LPO, LRIG3, LRRC3B, LTK, LY6H, LY6K, LYPD1, MAGEA1, MAGEA6, MAGEC1, MAGI1, MAOB, MAPK4, MDGA2, MECOM, MEIS2, MFRP, MGARP, MLPH, MMP1, MMP13, MPO, MRAP2, MRGPRF, MSLN, MST1, MT3, MUC16, MYF6, MYH14, MYH8, MYO10, MYO16, MYO18B, MYOCD, MYT1L, NCKAP1, NDNF, NDST3, NDST4, NKAIN1, NKAIN3, NKX3-2, NLGN1, NLGN4X, NLRP11, NMU, NNMT, NOL4, NOX3, NPAS3, NPY2R, NR5A2, NRCAM, NTN4, NTNG2, NTRK3, NTS, NUDT10, OGDHL, OLFM4, OLIG2, ONECUT1, OPCML, OR13H1, OR2Z1, OR4F5, OR52E8, OSBPL6, OSMR, OTOF, PABPC5, PADI3, PAGE5, PAK5, PAPPA, PAX2, PCBP3, PCDH10, PCDH15, PCDH17, PCDH7, PCDHA1, PCDHA2, PDCL2, PDE10A, PDPN, PEG10, PENK, PGBD5, PGLYRP4, PGPEP1L, PHF21B, PLA2G2A, PLAAT1, PLAAT5, PLCB4, PMP22, PNCK, PNLDC1, PNMA5, PNMT, POF1B, POM121L2, POU1F1, POU4F1, POU6F2, PPDPFL, PPP1R14A, PRELP, PREX2, PRG3, PROS1, PROX1, PRRT4, PRSS1, PRSS12, PRSS3, PSG4, PTCHD4, PTGDS, PTH2, PTPN5, PTPRB, PTPRG, PTPRZ1, PVALB, RASAL1, RASL12, RBMY1A1, RBMY1J, RD3, RELN, RFPL4A, RGS6, RHCG, RIPPLY3, RNF17, RNF182, ROBO1, ROBO2, ROR1, ROR2, RORB, RPH3A, RTL1, RTN1, RUNX1T1, RYR2, RYR3, S100B, S100P, SAG, SALL1, SALL3, SBK2, SELE, SEMA3D, SERPINA3, SERPINF1, SFRP1, SHD, SHISA9, SHISAL1, SHOX2, SIAH3, SIM1, SIX3, SIX4, SLC13A3, SLC13A5, SLC19A3, SLC26A9, SLC28A3, SLC29A4, SLC38A3, SLC5A12, SLC7A3, SLITRK6, SLPI, SOX1, SOX11, SOX21, SSTR1, SSTR2, ST6GALNAC5, STATH, STMN2, STRA6, STUM, SULF1, SVOPL, SYCP2, SYT6, TACC2, TACSTD2, TAFA5, TBX18, TBX3, TBXT, TCF23, TDRD12, TDRD9, TEAD1, TEKT2, TERB2, TEX15, TFF2, TFF3, THRB, THSD4, THSD7A, TIPE3, TKTL1, TLL1, TMEM121B, TMEM132D, TMEM196, TMEM233, TMEM255B, TMIGD2, TMPRSS3, TNFSF11, TPO, TRDN, TRH, TRPM4, TRPM6, TSPAN12, TSPAN15, TSPAN7, TTLL8, TUBAL3, TWIST1, UGT2A1, UGT2B10, UGT2B11, UGT2B7, UGT3A2, UNC5C, UROC1, VEGFA, VGLL3, WDR72, WNK3, WSCD2, XAGE1B, ZFPM2, ZSCAN4
